Paper: PMC11317603
Gene lists read by software from the paper's tables and supplementary files (Rummagene). Names were converted to human gene symbols, whatever the organism studied; row order is not kept.

Column: pnas.2316021121.sapp.pdf-2-Subject_ID
Genes (19): FAU, HTR1E, PSMD1, RPS13, RPS15, RPS16, RPS17, RPS18, RPS19, RPS20, RPS21, RPS23, RPS24, RPS25, RPS26, RPS27, RPS28, RPS29, RPS5
